Source: Rummagene, which extracts columns of genes from supplementary tables. Genes are given as human symbols even where the study used another organism, and not in the table's order.

Genes (9): KLF4, SMO, MMP9, SMARCB1, SMARCE1, TRAF7, AKT1, ALPL, NF2
Column: fonc-12-1084404.nxml--Genes
Caption: which explains why high-grade meningiomas have more altered cytogenetic profiles than benign meningiomas (19). **Table 2**  Main molecular alteration and their prognosis in meningiomasNF2CDKN2A/p14ARFALPLPI3KAKT1TRAF7KLF4SMOSMARCE1SMARCB1MMP9

Paper: PMC9880047
